Gene lists read by software from the paper's tables and supplementary files (Rummagene). Names were converted to human gene symbols, whatever the organism studied; row order is not kept.

Genes (18): CD86 CSF1R CD44 CD4 FAS CXCR4 CR2 CD40 FCER2 THY1 PTPRC SDC1 CD8A CD80 SELL CD19 CXCR5 CXCR2
Column: DataSheet2.xlsx-Antibody_list-Target

Paper: PMC11631884
